Paper: PMC11734413
Gene lists read by software from the paper's tables and supplementary files (Rummagene). Names were converted to human gene symbols, whatever the organism studied; row order is not kept.

Column: 12885_2024_13410_MOESM2_ESM.docx-7-Gene1
Genes (50): GPBP1, KCNIP4, C12orf42, SCARA5, MCTP1, CREB5, WWOX, VWDE, CLMN, TJP1, THSD7A, PPM1E, AGBL4, MORN1, ABHD12B, SLC44A3, SMURF1, SOX9, MKLN1, GMPR, GPAA1, SLC47A2, SETBP1, MYO18B, IL1RAPL2, CMIP, EGFR, PKD1L2, PRKN, TBCEL, STX3, TMC1, AUTS2, TMCO5A, PTPRT, EXD3, MYOM2, BAZ1B, IQSEC1, FGFR1, HLA-DRB1, DRC12, ARHGEF18, XIRP2, TMEM132C, PCGF5, CDH4, DTNB, SEC14L6, PPM1L

Column: 12885_2024_13410_MOESM2_ESM.docx-9-Gene_Marker
Genes (35): THBD, MS4A1, PDGFRA, SLC44A4, HAVCR2, IL4, LAG3, CD8A, IL7R, ARG1, CD86, HLA-G, FUT4, IL2, CCR8, CD14, CD80, FCGR3B, CD33, CD79A, IL12B, CD1C, CD79B, CD163, CD68, FAP, IL5, FOXP3, MSR1, PDGFRB, CD19, NOS2, ROS1, MRC1, CD8B

Column: 12885_2024_13410_MOESM2_ESM.docx-10-Symbol
Genes (9): FOXD3, FOXD4L4, FOXD2, FOXD4L6, FOXD1, FOXD4, FOXD4L1, FOXD4L5, FOXD4L3
